Paper: PMC7516040
Source: Rummagene, which extracts columns of genes from supplementary tables. Genes are given as human symbols even where the study used another organism, and not in the table's order.

Column: fnins-14-527258.nxml--Primer_ID
Caption: were constructed using the NCBI online database1 and sequence specificity of each primer pair (**Table 1**)  Primer sequences (GenBank/NCBI) used in real-time PCR18SGDNFGluA1GluA2MAP2SNAP-25SYP5HT1A5HT2A
Genes (6): GRIA1, SYP, SNAP25, GRIA2, MAP2, GDNF
